Gene lists read by software from the paper's tables and supplementary files (Rummagene). Names were converted to human gene symbols, whatever the organism studied; row order is not kept.

Genes (73): EEF1A1, AHNAK2, FDXR, RACK1, LDHA, RPS19, TPT1, CAPNS1, PPIC, PSMB6, RPS13, YWHAB, DNAJA1, PLOD2, SERPINE1, HSP90B1, TUBB6, HEXB, FLNA, ATP5F1D, VDAC1, ERP29, RPS3, ATP5F1C, THRAP3, EIF5A, HSP90AA1, ACTN4, MAP4, RPL18A, RPS4X, POLR2H, TRA2B, RPL7, PTBP1, CTSB, HLA-A, TUBA1A, SYNCRIP, ATP5MG, RPS3A, PGK1, MRPL12, SNRNP70, HINT2, ACTG1, RPS12, RPL3, P4HA2, HNRNPU, HMOX1, RPA3, EIF3F, JUP, EIF4A1, PSMD7, RRBP1, RNPS1, ALDOA, RPL17, ITGA5, RANBP1, KHDRBS1, CAPRIN1, RPS6, RPS25, SKP1, GNB1, EEF1D, VCP, AK3, TPI1, VDAC2
Column: mmc1.docx-0-Significant_deregulated_proteins_after_paclitaxel_5_3_μM_treatment_1

Paper: PMC11550653
